Paper: PMC13501436
Gene lists read by software from the paper's tables and supplementary files (Rummagene). Names were converted to human gene symbols, whatever the organism studied; row order is not kept.

Column: v1.xml-TABLE_1-Nearest_gene
Genes (10): ATP11A, CNN2, IVD, LSM3, MUC5B, NTRK2, OR1F1, STMN3, TERT, TRIM46
